Gene lists read by software from the paper's tables and supplementary files (Rummagene). Names were converted to human gene symbols, whatever the organism studied; row order is not kept.

Genes (159): ADAMTS1, ADCK5, ADRB1, AGT, AK1, ALOX15B, ANKRD29, ANO9, AP1S1, ATP1B1, BIRC5, BMAL2, BMP2, C1QTNF6, CACHD1, CAD, CAV1, CBX2, CBX3, CCDC69, CCN1, CCNP, CCRL2, CDCA2, CEBPA, CES1, CFAP276, CILP2, CKAP2L, CNFN, CSRNP1, CSTA, CTHRC1, CX3CL1, CX3CR1, CYS1, DHCR24, DPYSL2, DTX2, DUOXA1, DUSP1, DUSP4, EFNA3, EFNB2, EGLN3, EGR3, EMP2, ENC1, ENTPD8, ERG, ETV1, F10, FA2H, FEN1, FKBP10, FUT8, GAPDH, GINS2, GOLGA7B, H1-2, HORMAD1, HPGDS, HRCT1, HSH2D, HYAL2, ID4, IGSF9, IL20RB, IL4I1, IQCN, JDP2, KLF6, LAD1, LGSN, LILRA5, LIMCH1, LIMK1, LSR, MANF, MARCKSL1, MARCO, MCM10, MEST, MFSD2A, MMRN2, MNDA, MRPL3, MUC20, MYEOV, MYH11, NARF, NET1, NEXN, NKG7, NME4, NOP2, OPLAH, P2RY1, PALMD, PCOLCE2, PCYOX1, PDLIM2, PEAR1, PHACTR2, PLA2G4A, PLBD1, PMAIP1, PNPLA6, PPAT, PTPN13, RAB11FIP1, RAB15, RASGRF1, RASSF8, RETN, RFC4, RHBDL2, RRM2, SACK1D, SACK1H, SASH1, SERINC1, SESN1, SEZ6L2, SGK1, SIX4, SLC17A9, SLC25A10, SLC2A1, SLC39A11, SLC67A1, SLFN13, SMAD6, SRPK1, ST14, ST6GALNAC5, SYNJ2, SYNM, TDRKH, TESC, THBS2, THEM5, THSD1, TIMELESS, TMEM132A, TOX3, TPBG, TPPP3, TROAP, TSKU, TUBB6, TUBG1, TYMS, UBE2T, USHBP1, VIPR1, WNT7A, WWC2, YDJC
Column: mmc1.xlsx-160CNVcor_genes-MFAP2

Paper: PMC8208901
